Source: Rummagene, which extracts columns of genes from supplementary tables. Genes are given as human symbols even where the study used another organism, and not in the table's order.

Genes (5): RSU1, RHOT1, TMOD3, RHBDD1, ZZEF1
Column: etm-20-01-0227.nxml--Gene_symbol
Caption: 101952 (hsa_circRNA_101952) and hsa_circRNA_101523 and three downregulated circRNAs (hsa_circRNA_102927, hsa_circRNA_100562 and hsa_circRNA_102034) were selected (**Table II**)  Biological information of the selected five circRNAsZZEF1TMOD3RHBDD1RSU1RHOT1

Paper: PMC7271735
